Paper: PMC9709164
Gene lists read by software from the paper's tables and supplementary files (Rummagene). Names were converted to human gene symbols, whatever the organism studied; row order is not kept.

Column: 42003_2022_4284_MOESM2_ESM.pdf-13-NCL
Caption: homologue of human CARD11(E626K), the most commonly observed mutation in ATL patients (Supplementary Fig. **1a**)  Supplementary Information
Genes (20): BCL2L1, CCL4, CCL5, CD40, CFLAR, CXCL9, DUSP2, ICAM1, ID2, IL10, IRF1, IRF4, LITAF, MX1, NFKB1, PLEK, RELB, RFTN1, RGS1, STAT1

Column: 42003_2022_4284_MOESM2_ESM.pdf-14-RAB29
Caption: homologue of human CARD11(E626K), the most commonly observed mutation in ATL patients (Supplementary Fig. **1a**)  Supplementary Information
Genes (43): BATF3, BIRC3, CALR, CCL5, CD86, EDN1, EZR, HAVCR2, IFI35, KCNN4, LAPTM5, LGALS9, LITAF, LPIN2, MYO7A, NFKB2, NLRP3, PSMA4, PSMB5, PSMC1, PSMC2, PSMC5, PSMC6, PSMD4, PSME2, PSMF1, PTP4A3, RC3H1, RELB, RHOA, RIPK3, SNX18, SOCS3, TERF2IP, TLR6, TMEM266, TNFRSF11A, TNFRSF13C, TNFRSF9, TNFSF14, TNFSF18, TRAF3, TRAF6

Column: 42003_2022_4284_MOESM2_ESM.pdf-16-ESPL1
Caption: homologue of human CARD11(E626K), the most commonly observed mutation in ATL patients (Supplementary Fig. **1a**)  Supplementary Information
Genes (19): ASF1B, AURKB, CCNB1, CCNB2, CDCA8, FEN1, FOXM1, KIF20A, MCM7, MELK, PCNA, PRC1, RAD51AP1, RFC4, TGIF2, TPX2, TRIP13, TTK, UBE2C

Column: 42003_2022_4284_MOESM2_ESM.pdf-20-Unnamed_2
Caption: homologue of human CARD11(E626K), the most commonly observed mutation in ATL patients (Supplementary Fig. **1a**)  Supplementary Information
Genes (7): AHCY, CYP51A1, HILPDA, PGK1, SEPTIN11, SERF1A, SLAMF7

Column: 42003_2022_4284_MOESM2_ESM.pdf-20-GARS1
Caption: homologue of human CARD11(E626K), the most commonly observed mutation in ATL patients (Supplementary Fig. **1a**)  Supplementary Information
Genes (7): AHCY, BMP6, CAV1, GID4, HILPDA, LDHA, PAICS

Column: 42003_2022_4284_MOESM2_ESM.pdf-21-IKZF2BATF3
Caption: homologue of human CARD11(E626K), the most commonly observed mutation in ATL patients (Supplementary Fig. **1a**)  Supplementary Information
Genes (5): CFLAR, CTLA4, IL10, IL2, IL9

Column: 42003_2022_4284_MOESM2_ESM.pdf-21-CFLARCCR4
Caption: homologue of human CARD11(E626K), the most commonly observed mutation in ATL patients (Supplementary Fig. **1a**)  Supplementary Information
Genes (5): BATF3, CTLA4, IL10, IL2, IL9

Column: 42003_2022_4284_MOESM2_ESM.pdf-22-PPM1G
Caption: homologue of human CARD11(E626K), the most commonly observed mutation in ATL patients (Supplementary Fig. **1a**)  Supplementary Information
Genes (7): CDK2, LSM2, MAD2L1, MYC, PRPF31, PSMA4, TUFM

Column: 42003_2022_4284_MOESM2_ESM.pdf-22-C1QBP
Caption: homologue of human CARD11(E626K), the most commonly observed mutation in ATL patients (Supplementary Fig. **1a**)  Supplementary Information
Genes (7): CDK2, EIF4H, MYC, PHB2, PRPF31, SNRPA, TCP1

Column: 42003_2022_4284_MOESM2_ESM.pdf-23-PPM1G
Caption: homologue of human CARD11(E626K), the most commonly observed mutation in ATL patients (Supplementary Fig. **1a**)  Supplementary Information
Genes (19): CBX3, CDK2, DCTPP1, IMP4, LSM2, MAD2L1, MCM5, MRTO4, MYBBP1A, MYC, NIP7, PLK4, PRMT3, PRPF31, PSMA4, PUS1, SLC19A1, TMEM97, TUFM

Column: 42003_2022_4284_MOESM2_ESM.pdf-23-C1QB
Caption: homologue of human CARD11(E626K), the most commonly observed mutation in ATL patients (Supplementary Fig. **1a**)  Supplementary Information
Genes (15): BYSL, CDK2, CDK4, EIF4H, IMP4, MCM5, MYC, NIP7, PA2G4, PHB2, PPRC1, PRPF3, PUS1, SRM, TCP1
